Gene lists read by software from the paper's tables and supplementary files (Rummagene). Names were converted to human gene symbols, whatever the organism studied; row order is not kept.

Genes (10): VWF OR13A1 PIP5K1B ST13 MAP1LC3C FBXO33 USP34 CCDC34 SERP2 RPSA
Column: pgen.1003190.s007.doc-0-Associated_Gene
Caption: first replication stage (Replication I) including 822 cases with lung SqCC and 2,243 controls (**Table S3**)  Summary of associations between 14 SNPs and lung SqCC risk in GWAS selected for replication.(DOC)  Click here for additional data file

Paper: PMC3547794
